Paper: PMC10026208
Gene lists read by software from the paper's tables and supplementary files (Rummagene). Names were converted to human gene symbols, whatever the organism studied; row order is not kept.

Column: 12859_2023_5204_MOESM2_ESM.xls-Sheet1-Table_S1_276_differentially_expressed_genes_between_normal_and_colon_cancer_samples_in_TCGA
Genes (221): ADAM17, ADGRB1, AGO2, AICDA, AKIRIN2, ANAPC13, ANO10, ANP32B, ANXA3, AP5Z1, AQP1, ARG2, BATF, BPI, CA4, CAMP, CASP4, CASP7, CCL20, CD160, CD302, CD36, CD4, CD52, CEBPB, CFP, CHGA, CLDN6, CLDN8, CLEC6A, CNN2, COCH, COLEC12, CPEB3, CTSG, CXCL13, CXCL6, DDIT3, DDX54, DEFA6, DEFB1, DHRS9, DOCK10, DPP6, ELANE, EMD, EMILIN1, EPHA2, EPHB2, F2, F2RL1, FAAP24, FAM13B, FCGR1A, FGA, FGB, FLI1, FOXP3, GABRB1, GBP2, GBP6, GBP7, GLA, GLRX3, GPR15LG, GRIK2, GSDMA, GSDMC, GUK1, H2BC10, HAMP, HIGD1A, HMGB2, HSD17B7, HSPBAP1, HSPE1, ID1, IFNE, IGL, IGLL1, IGLL5, IL10, IL17A, IL17F, IL18, IL18RAP, IL1B, IL1R2, IL2, IL23A, IL27RA, IL6, IL6R, INTS6, INTS8, IRF4, ITGA2, ITPKB, JCHAIN, KCNA4, KLK3, KLK7, KRT6A, LARS1, LBP, LCN2, LEAP2, LGALS4, LOC102724971, LPO, LRFN4, LTF, LY9, LYG1, LYPD8, MARCHF2, MARCHF3, MDM4, MGAM, MMRN2, MPEG1, MPO, MYOC, MYOT, NAIP, NFE2, NIBAN1, NOD2, NPY1R, NQO2, NR1H4, NSUN5, OAS2, OAS3, OPTN, OSGIN2, P2RX7, P2RY14, PARP8, PGC, PGLYRP3, PGLYRP4, PLA2G2A, PLAC8, PLP2, POLR2G, POMP, PPBP, PRB3, PRC1, PRKCD, PRKCQ, PSMA2, PSMB2, PSMD12, PSME4, RARRES2, RASL12, RBBP7, RBCK1, RGL2, RIPK2, RNASE1, RNASE2, RNASE6, RNF213, RNF31, ROMO1, RORC, RPL30, RPS19, S100A7, S100A9, SAP18, SCNN1B, SDC4, SEH1L, SELP, SERPINE1, SFTPD, SH3BGRL, SIGLEC16, SLAMF6, SLC11A1, SMAD7, SMARCD2, SOS2, SPINK5, SPN, SPON2, SPRR2A, SS18L1, SSC5D, STAB1, STAB2, STMN1, SYT11, TBX21, TCFL5, TIA1, TLR3, TLR6, TNFRSF10C, TNFRSF1A, TNFSF8, TNS1, TRAF3IP2, TREM1, TREM2, VGF, VIPR1, WDR45B, WFDC10A, WFDC10B, WFDC13, WFDC2, WFDC3, WNT5A, ZBTB7B, ZC3H12A, ZG16

Column: 12859_2023_5204_MOESM5_ESM.xls-Table_S3-Table_S4_Total_611_bacterial_response-related_genes_from_3_GSEA_gene_sets
Genes (537): ACP5, ADAM17, ADAMTS5, ADGRB1, ADNP2, AGO2, AGPAT1, AICDA, AKAP17A, AKIRIN2, ANAPC13, ANG, ANKRD17, ANO10, ANP32B, ANXA3, ANXA5, AP5Z1, APH1A, AQP1, ARG2, ARHGEF11, ARHGEF40, ARID5A, ATF3, ATP5MJ, AZU1, BATF, BAZ2B, BCL3, BPI, BPIFA1, BPIFA2, BPTF, C5AR1, CA4, CALCOCO1, CAMLG, CAMP, CARD9, CASP4, CASP7, CCL20, CCND3, CD160, CD302, CD36, CD4, CD52, CD59, CDS2, CEBPB, CEP68, CFP, CHGA, CHUK, CLDN6, CLDN8, CLEC4D, CLEC4E, CLEC6A, CLEC7A, CNN2, COCH, COLEC12, COMMD8, CORO1A, CORO7, COXFA4, CPEB3, CRP, CRY1, CST11, CTSG, CXCL13, CXCL6, CYBA, CYC1, DCD, DDIT3, DDX46, DDX54, DEF8, DEFA1, DEFA1B, DEFA3, DEFA4, DEFA5, DEFA6, DEFB1, DEFB103A, DEFB103B, DEFB104A, DEFB104B, DEFB105A, DEFB105B, DEFB106A, DEFB106B, DEFB107A, DEFB107B, DEFB108B, DEFB109B, DEFB110, DEFB112, DEFB113, DEFB114, DEFB115, DEFB116, DEFB118, DEFB119, DEFB121, DEFB123, DEFB124, DEFB125, DEFB126, DEFB127, DEFB128, DEFB129, DEFB130A, DEFB130B, DEFB131A, DEFB131B, DEFB132, DEFB134, DEFB135, DEFB136, DEFB4A, DESI2, DHRS9, DHX15, DHX29, DHX40, DMBT1, DNAJB14, DOCK10, DPP6, DROSHA, ELANE, EMD, EMILIN1, EMILIN2, ENTPD7, EPHA2, EPHB2, EPPIN, EPX, F2, F2RL1, FAAP24, FAM13B, FAU, FCER1G, FCGR1A, FCN2, FGA, FGB, FGR, FLI1, FOXP1, FOXP3, FPR2, GABRB1, GALNT1, GALP, GBP2, GBP4, GBP6, GBP7, GLA, GLRX3, GNLY, GNPAT, GPR15LG, GRIK2, GRN, GSDMA, GSDMB, GSDMC, GSDMD, GUK1, H1-0, H2BC10, H2BC11, H2BC12, H2BC12L, H2BC21, H2BC4, H2BC6, H2BC7, H2BC8, HAMP, HAVCR2, HAX1, HIGD1A, HLA-A, HLA-E, HMGB2, HNRNPA0, HP, HSD17B7, HSPA13, HSPBAP1, HSPE1, HTN1, HTN3, IDH3G, IFIT5, IFNA14, IFNE, IGL, IGLL1, IGLL5, IKZF5, IL10, IL12A, IL12B, IL12RB1, IL17A, IL17F, IL17RA, IL18, IL18RAP, IL1B, IL1R2, IL2, IL22RA1, IL23A, IL23R, IL27RA, IL4, IL6, IL6R, IL7R, INTS6, INTS8, IPPK, IRF4, IRF8, IRGM, ISG15, ITGA2, ITPKB, JAK2, JCHAIN, JMJD1C, JUNB, KCNA4, KDM3B, KHDC1L, KLF11, KLK3, KLK5, KLK7, KLRC4-KLRK1, KLRK1, KRT6A, KTN1, LACRT, LALBA, LARS1, LBP, LCE3A, LCE3B, LCE3C, LCN2, LEAP2, LGALS4, LILRA3, LOC102724971, LOXL3, LPO, LRFN4, LTA, LTF, LY9, LYG1, LYG2, LYPD8, LYST, LYZ, LYZL4, LYZL6, MALT1, MAPKBP1, MARCHF2, MARCHF3, MARF1, MAVS, MBD2, MBL2, MDH1, MDM4, MED6, MGAM, MGST2, MICA, MMRN2, MPEG1, MPO, MR1, MRPL33, MTF2, MYD88, MYL3, MYOC, MYOT, NAIP, NANS, NFATC1, NFE2, NFKBID, NFKBIZ, NIBAN1, NLRC4, NLRP1, NLRP10, NLRP6, NOD1, NOD2, NOS2, NOTCH1, NOTCH2, NPY1R, NQO2, NR1H4, NSUN5, NUP133, OAS1, OAS2, OAS3, ODR4, OPTN, ORMDL2, OSGIN2, P2RX7, P2RY14, PARP8, PEF1, PGC, PGLYRP1, PGLYRP2, PGLYRP3, PGLYRP4, PHB1, PHF3, PI3, PIGG, PKN2, PLA2G1B, PLA2G2A, PLA2G6, PLAC8, PLP2, POLR2G, POMP, PPBP, PPP1CA, PPP1R11, PRB3, PRC1, PRG2, PRKCD, PRKCQ, PRKD1, PRMT2, PSENEN, PSMA2, PSMB2, PSMD12, PSME4, PTEN, PYCARD, RAB14, RAB1A, RAB2A, RAB32, RAG2, RARRES2, RASL12, RBBP7, RBCK1, RBPJ, RC3H1, RC3H2, RCOR1, REG3G, REPIN1, RGL2, RIPK2, RLF, RNASE1, RNASE10, RNASE11, RNASE12, RNASE13, RNASE2, RNASE3, RNASE4, RNASE6, RNASE7, RNASE8, RNASE9, RNF213, RNF31, RNF4, ROMO1, RORA, RORC, RPL24, RPL30, RPL39, RPL6, RPS19, RSBN1, RTL8C, S100A12, S100A14, S100A7, S100A8, S100A9, SAA4, SAP18, SATB1, SCAMP1, SCNN1B, SDC4, SEH1L, SEL1L, SELP, SEMG1, SEMG2, SENP6, SEPTIN11, SERPINE1, SFN, SFTPD, SH3BGRL, SHARPIN, SHC1, SHFL, SIGLEC16, SIRT2, SLAMF6, SLAMF8, SLC11A1, SLC25A24, SLC2A9, SLC30A1, SLC35A1, SLPI, SMAD7, SMARCD2, SOS2, SPAG11A, SPAG11B, SPINK5, SPN, SPON2, SPRR2A, SS18L1, SSC5D, ST13, STAB1, STAB2, STAG1, STAT3, STATH, STMN1, SUMO1, SYK, SYNJ1, SYT11, TBK1, TBX21, TCFL5, TDG, TF, TFEB, THUMPD1, TIA1, TIRAP, TLR2, TLR3, TLR4, TLR5, TLR6, TLR9, TMEM268, TMF1, TNF, TNFRSF10C, TNFRSF14, TNFRSF1A, TNFSF18, TNFSF8, TNS1, TRAF3IP2, TREM1, TREM2, TUSC2, TXNL4A, TYK2, UBE2K, UBE4A, UCHL5, UMOD, UQCRC2, USP15, USP22, USP4, VDAC3, VGF, VIPR1, VPS11, VPS54, WDR45B, WDR47, WFDC10A, WFDC10B, WFDC11, WFDC12, WFDC13, WFDC2, WFDC3, WFDC5, WFDC9, WNT5A, YIPF1, YIPF4, YTHDC2, ZBTB7B, ZC3H12A, ZCCHC8, ZFP36L1, ZG16, ZNF140, ZNFX1
